Paper: PMC10917446
Gene lists read by software from the paper's tables and supplementary files (Rummagene). Names were converted to human gene symbols, whatever the organism studied; row order is not kept.

Column: fcae016.nxml-Table_1-Gene
Genes (6): ATN1, ATXN1, ATXN2, ATXN3, CACNA1A, TBP

Column: fcae016.nxml-Table_1-Disease
Genes (5): ATN1, ATXN1, ATXN3, CACNA1A, TBP

Column: fcae016.nxml-Table_2-Gene
Genes (8): ATN1, ATXN1, ATXN2, ATXN3, ATXN7, CACNA1A, PPP2R2B, TBP

Column: fcae016_supplementary_data.pdf-0-Gene
Genes (10): AR, ATN1, ATXN1, ATXN2, ATXN3, ATXN7, CACNA1A, DMPK, PPP2R2B, TBP

Column: fcae016_supplementary_data.pdf-0-Disease
Genes (9): AR, ATN1, ATXN1, ATXN3, ATXN7, CACNA1A, DMPK, PPP2R2B, TBP
